Paper: PMC11057176
Gene lists read by software from the paper's tables and supplementary files (Rummagene). Names were converted to human gene symbols, whatever the organism studied; row order is not kept.

Column: 13104_2024_Article_6734.nxml-Table_1-Gene
Genes (9): SNRNP27, TXN2, PURG, DPPA5, DHODH, WRN, BCL7A, MTA1, WIZ
